Paper: PMC6403248 (part 2 of 5)
Source: Rummagene, which extracts columns of genes from supplementary tables. Genes are given as human symbols even where the study used another organism, and not in the table's order.

Column: 41467_2019_9028_MOESM8_ESM.xlsx-gene_sets-Unnamed_50
Caption: 19 M2, and 14 M3 patients relative to normal bone marrow cells (n = **5**)  Supplementary Data 5
Genes (45): BCAP31 C1orf54 CAPG CAV3 CCZ1B CHAF1B CIC CLGN CNNM3 CRABP1 CRHBP CRTC1 CTDSP1 CTSE CTSS CXCL2 CYP2A6 DAB1 DDX3X DNAJC2 DNAJC6 ELAC2 ELF1 EREG FAM171B FASN GATA1 GBP2 GINS2 GLO1 GRWD1 HLA-F IGF1R ITGA2B ITGA9 ITGB3 LYZ MRPS15 NIBAN1 PJA2 PPP1R21 SLFN12L SSBP2 TNFSF13 TP53INP1

Column: 41467_2019_9028_MOESM8_ESM.xlsx-gene_sets-Unnamed_51
Caption: 19 M2, and 14 M3 patients relative to normal bone marrow cells (n = **5**)  Supplementary Data 5
Genes (45): ATPSCKMT BCL2L1 CBFA2T2 CBS CD47 CHCHD2 CIITA CLIP4 CPA3 CRKL CSF1R CTBP1 CTNNA1 CTSO CUL4B CXCR4 CYP4F12 DDX3Y DENND3 DNAJC9 DND1 EMC9 EMP1 ERG FEM1B GASK1B GDA GEMIN5 GLYR1 GMNN HLA-DMB IFI30 IL12RB2 JAKMIP1 JUN MICAL2 MRPS22 PPP3CC PRKCB RESF1 SOX4 TOM1 TRPS1 TSLIG2 TXNDC5

Column: 41467_2019_9028_MOESM8_ESM.xlsx-gene_sets-Unnamed_52
Caption: 19 M2, and 14 M3 patients relative to normal bone marrow cells (n = **5**)  Supplementary Data 5
Genes (43): BCL7C C9orf85 CBY1 CCDC91 CDC14A CHCHD3 CLEC1A CMSS1 CPNE2 CSF3R CSTA CTNNBIP1 CYB561 CYTH4 DCUN1D1 DCUN1D4 DENND4A DEPDC1 DONSON DUS1L EPS15L1 EZH1 FHL1 GEMIN6 GFI1B GNAS GPATCH4 HLA-DQB1 IL6 IPMK JUP KCNK12 KLF7 MS4A1 MS4A3 NIBAN1 PPP6C PRMT2 PRXL2A ST3GAL5 TSPO TXNL4A ZNF148

Column: 41467_2019_9028_MOESM8_ESM.xlsx-gene_sets-Unnamed_53
Caption: 19 M2, and 14 M3 patients relative to normal bone marrow cells (n = **5**)  Supplementary Data 5
Genes (44): BCR CALCRL CCDC70 CCNA1 CDCA7 CHCHD7 CMTR1 CNKSR3 CREBRF CST7 CTSE CXCL2 DAB2 DAPK1 DDIT3 DDX3X DECR2 DEPDC1B DOCK8 DPPA4 DYNC1LI2 ESR1 FAM229B FANCA FCER1A FLT3 GMPPB GP1BB H2AJ HBA1 HSPA4 IL7R KCNE3 KCNK6 KDELR2 KLRG1 MS4A6A MTFP1 PRR5L PSD3 TASOR TCF4 UBE2S VLDLR

Column: 41467_2019_9028_MOESM8_ESM.xlsx-gene_sets-Unnamed_54
Caption: 19 M2, and 14 M3 patients relative to normal bone marrow cells (n = **5**)  Supplementary Data 5
Genes (43): BLVRA CASP3 CCND2 CD209 CDV3 CHEK1 CIAO2B COASY COQ3 CSF1 CXADR CXCL2 CXCR4 DAZAP2 DDB1 DDIT4 DEF8 DENND11 DHX36 DPY19L2 EBAG9 EDEM3 EVI2A FANCI FANCL FCN1 FUT4 GPSM2 GRWD1 HADH HBA2 HSPBP1 IQSEC1 KLF2 KLHDC4 KRT18 MYEF2 MYL4 PTBP3 QRICH1 TP53INP1 UTP25 VAT1

Column: 41467_2019_9028_MOESM8_ESM.xlsx-gene_sets-Unnamed_55
Caption: 19 M2, and 14 M3 patients relative to normal bone marrow cells (n = **5**)  Supplementary Data 5
Genes (43): BNIP1 CBLB CCPG1 CD44 CEP104 CHRNA5 COL10A1 CPNE3 CSF2RB CXCL2 CYCS CYTH2 DCTN4 DDRGK1 DENND1B DHRS3 DIDO1 DLC1 DSG2 ECHDC1 EGR1 EVL FARSB FCER1A FDX1 FHL1 GALNT11 GRINA HAO1 HELLS HIPK3 HSPH1 ITGAM KRT18 LACTB2 LDHB LIN7A MYL6B NCF1 QRSL1 RAP2A TRPS1 VILL

Column: 41467_2019_9028_MOESM8_ESM.xlsx-gene_sets-Unnamed_56
Caption: 19 M2, and 14 M3 patients relative to normal bone marrow cells (n = **5**)  Supplementary Data 5
Genes (41): BRD3 CCAR1 CD3D CD96 CEP290 CISD1 CPSF6 CPT1A CSRP3 CXCR4 CYFIP2 CYTIP DDRGK1 DDX18 DENND3 DLG5 DNASE2 DSTN EGLN3 EIF4A2 F13A1 FEN1 FKBP11 GAS7 GSN GSTZ1 H2AC17 HGF HINT1 HTT KDM7A LANCL1 LPAR6 LSM5 MAF MYO5C NCF2 RAB11A RAP2B TXNIP UTP25

Column: 41467_2019_9028_MOESM8_ESM.xlsx-gene_sets-Unnamed_57
Caption: 19 M2, and 14 M3 patients relative to normal bone marrow cells (n = **5**)  Supplementary Data 5
Genes (42): BRMS1 CCDC125 CD44 CDA CEP350 CKS1B CRHBP CSN2 CXCR2 CYSLTR2 CYTIP DDX3X DENND1B DENND4A DGKD DIP2A DMTF1 DPF2 DTD1 EID1 ESYT2 FBXW4 FKBP4 FN1 FNTA GBP2 GSTM3 GTPBP10 HLF HSPH1 ICE2 IFI16 LAPTM5 LRP6 LSP1 MAMDC2 MANEA NAALADL1 NUDT4 RAPGEF1 RB1 WDR26

Column: 41467_2019_9028_MOESM8_ESM.xlsx-gene_sets-Unnamed_58
Caption: 19 M2, and 14 M3 patients relative to normal bone marrow cells (n = **5**)  Supplementary Data 5
Genes (41): BTF3L4 CD47 CDC42EP4 CFAP210 CHD4 CLGN CRISPLD1 CYP11A1 DAZAP2 DDX3Y DHRS9 DIAPH1 DLC1 DNAJC1 DSTYK DTL ECM1 EIF4E F11R FGD2 FLOT2 FNTB FURIN GFI1 HBA1 HINT3 HYOU1 ID2 IGFBP7 IGLL1 LGALS3 LRRFIP1 MAP4K1 MATK MINPP1 NAV1 PILRA RC3H2 SAFB ZFTRAF1 ZNF518B

Column: 41467_2019_9028_MOESM8_ESM.xlsx-gene_sets-Unnamed_59
Caption: 19 M2, and 14 M3 patients relative to normal bone marrow cells (n = **5**)  Supplementary Data 5
Genes (41): C1orf21 CD55 CDK13 CIAO1 COG5 CSF1 CYP2C9 CYTIP DDIT4 DDX46 DDX6 DNAJB4 DNAJC6 DOK1 DOK2 DTX3 DUT EDNRA ELF3 FAR1 FOXM1 FOXO1 FSCN1 GLIPR2 GLO1 HBA2 HLF ID1 IGLL1 IGLL5 IL1B LILRB3 LUZP1 MED12L MIX23 MKLN1 MMRN1 NDN POU2AF1 RICTOR SEC61A2

Column: 41467_2019_9028_MOESM8_ESM.xlsx-gene_sets-Unnamed_60
Caption: 19 M2, and 14 M3 patients relative to normal bone marrow cells (n = **5**)  Supplementary Data 5
Genes (40): CCDC88A CD63 CDK5R2 CLK4 COMMD8 CTDSPL DAPK1 DBNDD2 DDX17 DENND3 DLEC1 DNPH1 DOCK5 DUSP6 DYSF E2F7 EEF2 EEF2K EMC3 FAS FOXRED2 FRMD4B FUT4 GLRX5 GMPPB HBB HSD17B8 IDI1 IL12A IPO11 IPO5 LTAP1 LTB MAP4K3 MEF2C MRPL44 NET1 PSAP SCYL2 SENP2

Column: 41467_2019_9028_MOESM8_ESM.xlsx-gene_sets-Unnamed_61
Caption: 19 M2, and 14 M3 patients relative to normal bone marrow cells (n = **5**)  Supplementary Data 5
Genes (41): C4A CCDC93 CD96 CEBPD CNIH1 COPS6 CTNNAL1 DCAF6 DDR1 DDX3X DGKD DMWD DPPA4 DUSP10 DUSP7 EBP EDEM3 EFHC1 ENTPD6 ESR1 FBXO9 FSCN1 FUCA2 GALNT11 GLUD1 GSN HEBP1 IFIT1B IFT80 IL31RA IPO7 IRF8 MAFB MCTP2 MMP2 MRPL24 MS4A2 NFIA RAB30 SEL1L SH2D4B

Column: 41467_2019_9028_MOESM8_ESM.xlsx-gene_sets-Unnamed_62
Caption: 19 M2, and 14 M3 patients relative to normal bone marrow cells (n = **5**)  Supplementary Data 5
Genes (40): C4B CCL3L3 CDKN2A CHST10 CNTRL CPA3 CTPS1 DDIT3 DDX3Y DDX6 DLGAP4 DNTT DUSP12 E2F6 ECHS1 EFCAB14 EGLN3 EGR1 EPHA1 EVI2A FCGR1A FUBP1 GCAT GCSH GM2A HAO1 HEMGN IGF1R IL1B IL6ST IQGAP1 ITGB3BP MDM4 MMP9 MRPS17 NATD1 NUDT11 RAB31 SLC30A7 SLC44A1

Column: 41467_2019_9028_MOESM8_ESM.xlsx-gene_sets-Unnamed_63
Caption: 19 M2, and 14 M3 patients relative to normal bone marrow cells (n = **5**)  Supplementary Data 5
Genes (41): CABLES1 CCNT1 CEBPD CHST15 COCH CPSF2 CYFIP2 DDIT4 DEPTOR DLC1 DNTT DOCK6 EDEM3 EEF1B2 EFHC1 EGR2 EIF4A2 EIF4E2 ERF EXOC6 FGFR1OP2 GDF3 GFI1 GNA15 GPI HDC HMBS IL12RB2 IL1RN IMPA2 IRAG1 JAKMIP2 KAT6A MECOM MICAL2 MRPS33 NELFB ORC1 RHAG SLC44A2 SLMAP

Column: 41467_2019_9028_MOESM8_ESM.xlsx-gene_sets-Unnamed_64
Caption: 19 M2, and 14 M3 patients relative to normal bone marrow cells (n = **5**)  Supplementary Data 5
Genes (41): CABLES2 CD3D CELF2 CERT1 CIDEB CPVL DAPK1 DGAT1 DIMT1 DNAJC16 DOK1 DOK2 EDRF1 EEF1E1 EHD1 EIF2AK2 EIF4G3 ENTPD1 ETAA1 EXOC6B FKBP1A GFRA2 GGCX GNAI1 HGF HSD11B1 IL2RA ING3 IRF4 KBTBD11 KCTD9 MACROH2A1 MRC1 MS4A1 MTERF1 MYOM1 NELFCD ORC3 RNASE2 SNAP23 SOCS2

Column: 41467_2019_9028_MOESM8_ESM.xlsx-gene_sets-Unnamed_65
Caption: 19 M2, and 14 M3 patients relative to normal bone marrow cells (n = **5**)  Supplementary Data 5
Genes (40): CAPZA2 CD69 CEP170 CLSTN3 CRISPLD1 CRYZL1 DBN1 DENND11 DHRS7 DNAJB6 DNASE2 DRD2 DSCC1 EHHADH EIF2B1 EIF5B EREG EVI2A EXOSC7 F13A1 FPGT GIT2 GK GORASP2 HACL1 ICAM4 ID1 IL4 IRF8 KDM4B MTX3 MXD1 MXI1 NCKAP1L NFKB2 OXCT1 POGLUT2 RUNX3 SP1 STRN

Column: 41467_2019_9028_MOESM8_ESM.xlsx-gene_sets-Unnamed_66
Caption: 19 M2, and 14 M3 patients relative to normal bone marrow cells (n = **5**)  Supplementary Data 5
Genes (41): CBFB CDC23 CERCAM CNPPD1 CRYGD CTBP2 DCK DLG3 DNAJC1 DOCK1 DSCC1 DUSP1 EIF1AY EIF5B EIF6 EP300 ESPL1 F11R F5 FADS1 GAS7 GORASP2 GPC2 GPM6B HIRIP3 IER3 IL6 ISG20 KANSL1 KDM6A KIF15 KLHDC10 MYCT1 MYEF2 MYL4 NDN NINJ1 PAWR S100A6 STK38L STXBP2

Column: 41467_2019_9028_MOESM8_ESM.xlsx-gene_sets-Unnamed_67
Caption: 19 M2, and 14 M3 patients relative to normal bone marrow cells (n = **5**)  Supplementary Data 5
Genes (40): CBX5 CDC37 CFD CNPY3 CTNNAL1 DCAF5 DCTPP1 DNTT DSTYK DUSP6 DUT DVL3 EIF5 ELK1 ELOVL6 EPB41L2 EXO1 FAM107B FAM131A GASK1B GCA GPX7 GRIA3 HSPA8 IFIT1B IMPA2 ITSN1 KDM7A KIF4A LACTB2 LBH MZT2A NABP1 NADK NKX3-1 NOL4L PBX1 S100A8 STX16 SYNE3

Column: 41467_2019_9028_MOESM8_ESM.xlsx-gene_sets-Unnamed_68
Caption: 19 M2, and 14 M3 patients relative to normal bone marrow cells (n = **5**)  Supplementary Data 5
Genes (41): CCDC91 CDC45 CFLAR COL4A3 CTPS1 DCAF8 DHFR DPYD DTNBP1 DYRK2 E2F4 EHD1 EIF5B ENGASE EPHB4 ERC1 EZH2 FAR1 FGFR1 GLIPR1 GRHPR H3-3A ICMT IGFBP7 ISG15 KEL KLF3 LAMTOR3 LAPTM4B LEF1 MACROH2A1 MIMS2 MT-ND2 NABP2 NCF2 NOL4 NRARP PCDH9 S100A9 STYX SYT11

Column: 41467_2019_9028_MOESM8_ESM.xlsx-gene_sets-Unnamed_69
Caption: 19 M2, and 14 M3 patients relative to normal bone marrow cells (n = **5**)  Supplementary Data 5
Genes (41): CDCA7 CFP COX6A2 CUL1 DCLRE1C DHX9 DSG2 E2F4 ECM1 EDEM3 ELK4 EMC2 EPHB6 EZH1 FABP5 FAR2 FAS FCER1G FHL1 GLIPR2 GTF3C2 H3-3B HDDC2 IL1B ILK JMJD6 KLF1 KLHL11 LDHB LMBR1 LY6D NAP1L2 NCOA3 NDEL1 NSUN4 P2RY14 PFKM SH3BP5 TKT TNKS2 YJU2

Column: 41467_2019_9028_MOESM8_ESM.xlsx-gene_sets-Unnamed_70
Caption: 19 M2, and 14 M3 patients relative to normal bone marrow cells (n = **5**)  Supplementary Data 5
Genes (40): CCT3 CDK5RAP2 CHD7 CPM CYBB DHX36 DIAPH3 DUSP1 EFNA4 EGR1 EMILIN2 ENAH ENTPD6 EPS15L1 FAH FAM193A FBXL20 FCER1G FNDC3B GAS2 GLS HACL2 HDAC7 HIC2 IL33R KBTBD8 KLHL24 LCN2 LDLRAD4 LSM7 LY86 NFIA NFIL3 NFKB2 P2RY13 PDXDC1 PLS3 SIDT2 TNFRSF21 TNRC6B

Column: 41467_2019_9028_MOESM8_ESM.xlsx-gene_sets-Unnamed_71
Caption: 19 M2, and 14 M3 patients relative to normal bone marrow cells (n = **5**)  Supplementary Data 5
Genes (40): CD46 CENPC CHIC2 CPSF6 DEPDC1B DIAPH1 DNMT1 EAF2 EGR1 EIF1AY ENTREP3 EP400 EPS8L1 ERF EXOC6 FANCF FBXW4 FCN1 GAB2 GATA2 GMFB H2AC11 HLA-DMB IL1RN IMMP2L KHDC1L KMT2A LGALS3 LMNB2 LSM8 MAPK6 NFKBIA NKAIN2 PARM1 PIK3R2 PON3 PRDX4 SLC11A1 TP53INP1 USP34

Column: 41467_2019_9028_MOESM8_ESM.xlsx-gene_sets-Unnamed_72
Caption: 19 M2, and 14 M3 patients relative to normal bone marrow cells (n = **5**)  Supplementary Data 5
Genes (39): CD81 CENPK CHST11 CRELD1 DHFR DIDO1 DSG2 EEF1A1 EIF2B2 EIF3J ERCC4 ETAA1 F2R FAF2 FAM20B FBXO28 FGD4 FGF3 GAB3 GDI1 GNAQ H2AC12 HLA-DOB IL2RA IPO11 KPNB1 LAMP3 LMNA MAGED1 MCCC2 MTCH2 NFKBIZ NUP205 PBX1 PILRA PRG2 SLC25A37 VAPA WDR26

Column: 41467_2019_9028_MOESM8_ESM.xlsx-gene_sets-Unnamed_73
Caption: 19 M2, and 14 M3 patients relative to normal bone marrow cells (n = **5**)  Supplementary Data 5
Genes (39): CDC25B CEP104 CISH CRKL DIP2A DLGAP5 DTD1 EEF1B2 EMP1 ERCC5 F5 FAM124B FANCF FGF17 FGFR1 FGL2 GBP2 GINS3 GSR H2AC15 HLA-DQA1 IL4 ITFG2 KYNU LAP3 LONRF3 MAGEH1 MED27 MTHFD1 NR4A2 PBX1 PCYT2 POU2AF1 PRG3 REXO2 RUMY1 SLC4A1 VPREB1 YME1L1

Column: 41467_2019_9028_MOESM8_ESM.xlsx-gene_sets-Unnamed_74
Caption: 19 M2, and 14 M3 patients relative to normal bone marrow cells (n = **5**)  Supplementary Data 5
Genes (40): ATOSB CDC37 CEP128 CITED2 CRTC1 DMXL1 DNAAF2 DTL EFCAB14 ENO1 ERGIC2 FABP3 FABP4 FBXO7 FGR FHL1 FLCN GBP5 GNAO1 GTF3A H2AC16 HLA-DQB1 IL6 ITGA2B LDLR LIF LRG1 MAP3K13 MYL4 OTUD1 PCGF6 PELI1 PSAP PTGS1 RFC2 SLC61A1 THBS1 TSLIG3B VPREB3 YTHDF3

Column: 41467_2019_9028_MOESM8_ESM.xlsx-gene_sets-Unnamed_75
Caption: 19 M2, and 14 M3 patients relative to normal bone marrow cells (n = **5**)  Supplementary Data 5
Genes (40): CDC45 CEMIP2 CEP135 CLDN12 CRYGB DNAJC16 DNTT DTX3 EGR1 EPOR ESF1 FAM131A FAN1 FANCI FKBP1A FLI1 FLNA FLT3 GNAI2 GNL1 H2AC17 HBA1 IFI16 ISG15 KIF11 LIMS1 LIPG LTB4R MCM5 MINPP1 MZB1 NIBAN1 PDE4DIP PEX3 PIGL PTPRC RAB30 RPA3 WBP11 ZNF518A

Column: 41467_2019_9028_MOESM8_ESM.xlsx-gene_sets-Unnamed_76
Caption: 19 M2, and 14 M3 patients relative to normal bone marrow cells (n = **5**)  Supplementary Data 5
Genes (39): ATOSB CDCA5 CEP350 CLDN22 CRYM DNAJC21 DTL DTX4 EGR3 ERG EVI2A FARSB FKTN FMO4 FNBP4 FNDC3B GAB1 GASK1B GNG10 GPR137 HBA2 HLA-DQB1 IGLL1 ITGA2B KIF14 LMAN1 LPCAT3 LTF MECOM MMP2 NAAA PDLIM1 PHLDB2 PLAGL2 RAB31 RAB5C SCRN1 TREM1 WDR48

Column: 41467_2019_9028_MOESM8_ESM.xlsx-gene_sets-Unnamed_77
Caption: 19 M2, and 14 M3 patients relative to normal bone marrow cells (n = **5**)  Supplementary Data 5
Genes (39): CDK11A CEP95 CLEC11A CSTA DPY19L4 DUT EID1 EIF2B3 ERLIN1 EXOSC3 FDPS FLT3 FOLR1 FRMD4B FSCN1 FUT4 GALC GOLGB1 GPRIN2 HCST HLTF IGLL5 ITGB3 KIF18B LPIN1 LPL LYZ MIF4GD MIMS2 MOCS2 NUCLEOLIN PELI1 PIK3R3 PLEKHA2 RASGRP3 RHCE SEPHS1 TUBA4A ZNF24

Column: 41467_2019_9028_MOESM8_ESM.xlsx-gene_sets-Unnamed_78
Caption: 19 M2, and 14 M3 patients relative to normal bone marrow cells (n = **5**)  Supplementary Data 5
Genes (36): CDK2 CHAF1A CLMN CTDNEP1 DR1 EID1 EIF3B EIF3C EXD2 FADD FEN1 FOS FUT7 FZD7 FZR1 GAS7 GIMAP8 GPR174 GRK5 HECTD1 HOXA5 IL12A KHDC1L KIF20A LPP LRP12 MLLT3 NEURL1B PIEZO2 PLOD2 PLS1 RBM39 RHD SERPINE2 TENT5A TUBB2A

Column: 41467_2019_9028_MOESM8_ESM.xlsx-gene_sets-Unnamed_79
Caption: 19 M2, and 14 M3 patients relative to normal bone marrow cells (n = **5**)  Supplementary Data 5
Genes (37): CDK5 CHD2 CLU CTSZ DUSP7 EIF3E EIF4A3 ELK3 EXT2 FH FUZ G3BP1 GAS2 GBP2 GIT2 GPR18 HBG2 HIPK3 IL16 IL1B IRAG2 KIF2C KLF7 LRRC42 MCEMP1 MND1 MPV17 NRP1 PLEKHM3 PLS3 PMEPA1 RGS10 RNF141 SH3BP4 SIRAL1 TENT5C UPP1

Column: 41467_2019_9028_MOESM8_ESM.xlsx-gene_sets-Unnamed_80
Caption: 19 M2, and 14 M3 patients relative to normal bone marrow cells (n = **5**)  Supplementary Data 5
Genes (38): CDK9 CHD3 COL23A1 CUL4B EBAG9 EIF3H EMC9 ENDOD1 F13A1 FAM120A FAR2 FKBP11 FXYD3 GABBR1 GAS7 GCA GDF3 GLUL HBEGF HDAC6 HNRNPH1 IL1RAP IL31RA KIF4A KLK8 LRRC59 LSM2 MFHAS1 MNS1 MRPS28 NXPE2 PLIN2 PLXDC2 PNISR RGS2 RNF19B SLFN13 VCAN

Column: 41467_2019_9028_MOESM8_ESM.xlsx-gene_sets-Unnamed_81
Caption: 19 M2, and 14 M3 patients relative to normal bone marrow cells (n = **5**)  Supplementary Data 5
Genes (38): CHD4 CHID1 COL2A1 CX3CR1 ELF1 ELP2 EPB41L2 EPCAM FBXO9 FKBP3 GALNT11 GAS2 GATA2 GGH GLIPR1 GNA14 H3C2 HCK HDDC2 HOMER3 IL6ST IPO5 KIFC1 KNOP1 LSS LYN MGLL MRPL40 MRPS33 NIBAN1 ODC1 PMS2 POMK PRKAB2 RHOB S100A6 SOCS2 ZFP36L1

Column: 41467_2019_9028_MOESM8_ESM.xlsx-gene_sets-Unnamed_82
Caption: 19 M2, and 14 M3 patients relative to normal bone marrow cells (n = **5**)  Supplementary Data 5
Genes (38): CHD6 CHST15 COL4A5 CXCR4 ELK3 ELP3 EREG EXO1 FAM217B FCER1A FERMT1 FXN GAS2 GATAD1 GFPT1 GLIPR1 GLIPR2 GNAZ HEATR3 HEATR5B HLA-DQB1 IFNAR1 IL7R ITGA4 KLHL7 LAT LYAR MGST2 MRPS9 MSANTD4 PARM1 POLD2 PTAR1 PTPN3 RNASE6 S100A9 SPATS2L ZNF318

Column: 41467_2019_9028_MOESM8_ESM.xlsx-gene_sets-Unnamed_83
Caption: 19 M2, and 14 M3 patients relative to normal bone marrow cells (n = **5**)  Supplementary Data 5
Genes (37): CHD8 CIRBP CPA3 CYB5R4 EMG1 EPC2 ESPL1 EXOSC2 FCGR3A FLNB GCSH GFOD2 GIPC1 GLS GNG2 GORASP2 HECTD4 HILPDA HLTF IFNGR1 IPCEF1 ITGA6 KPNA2 LCN2 MAOA MCL1 MINPP1 MSH2 MYCT1 PDE2A PPME1 PTGER4 RAB13 RPS6KA2 RUMY1 SGK1 SSRP1

Column: 41467_2019_9028_MOESM8_ESM.xlsx-gene_sets-Unnamed_84
Caption: 19 M2, and 14 M3 patients relative to normal bone marrow cells (n = **5**)  Supplementary Data 5
Genes (38): CIRSR CLPTM1L CPD CYLD EMP1 EPM2AIP1 ETS2 EZH2 FAM78A FCGR3B FLNC GFI1 GINS3 GLA GLB1 GMFB GP9 GPAA1 HERC2 HLA-DQB1 HOXA9 IL1RAP IRF4 ITGA9 LCP2 LIG1 MEST METTL16 MMP8 MSI2 MYEF2 PKLR PRKG2 PTGS2 RAB37 SCNN1A SGPL1 STMN1

Column: 41467_2019_9028_MOESM8_ESM.xlsx-gene_sets-Unnamed_85
Caption: 19 M2, and 14 M3 patients relative to normal bone marrow cells (n = **5**)  Supplementary Data 5
Genes (38): CLIP3 CNOT8 CPEB4 CYP2B6 EPN2 ERCC4 F2RL1 FAM171B FANCL FCN1 FMR1 GGCT GIPC1 GLRX3 GMIP GPC1 GPHRA GPR137B HEXA HMBS HPGDS IRF2 IRF8 ITM2A LGALS3 LMNB2 MGAT2 MLEC MMP9 MYEF2 NAGK PLBD1 PRSS2 RAB2B RAB4A SDC1 SH3BP2 TAF9B

Column: 41467_2019_9028_MOESM8_ESM.xlsx-gene_sets-Unnamed_86
Caption: 19 M2, and 14 M3 patients relative to normal bone marrow cells (n = **5**)  Supplementary Data 5
Genes (38): CLK1 COL5A1 CPNE2 DAB1 EREG ERGIC2 FABP5 FAM3C FANCM FDX1 FOS GINS2 GLB1L GMFB GNAQ GPHRB GPR146 GPR4 H2BC12 HNF4A HSD17B4 ITGA6 JAKMIP1 KARS1 LGALSL LPCAT1 MN1 MNS1 MRPL38 MYL6B NAMPT PLD4 PTGS1 RABGAP1L RAPGEF2 SEL1L SH3BP5 TAL1

Column: 41467_2019_9028_MOESM8_ESM.xlsx-gene_sets-Unnamed_87
Caption: 19 M2, and 14 M3 patients relative to normal bone marrow cells (n = **5**)  Supplementary Data 5
Genes (38): CLK4 COMMD4 CSF3R DDX3X ERICH1 EVI2A FADS1 FANCF FASTKD3 FGF3 FRYL GML GMNN GNE GNS GRB10 GSTM1 H3-3A H4C9 HOXB2 HSPD1 JMJD1C KAT2B KIT LIF LRRC59 MRPL16 MS4A6A MST1R MYO5C NFIA PLXDC1 RASAL3 RASGRP3 RHEB SIDT2 SLC14A1 TCF4

Column: 41467_2019_9028_MOESM8_ESM.xlsx-gene_sets-Unnamed_88
Caption: 19 M2, and 14 M3 patients relative to normal bone marrow cells (n = **5**)  Supplementary Data 5
Genes (38): CMTR1 COMT CSNK1G1 DDX3Y ESCO1 EVI2B FANCI FBXO22 FGFR1 GAD1 GMPR GMPS GOSR1 GPCPD1 GRIK5 H3-3A H3-3B HLA-DQB1 HUWE1 ICA1 KANSL1 KCNE3 KPNA1 LILRB4 LSM4 MSMO1 MTO1 MTSS1 NAP1L5 NIT2 PGAP4 POU2AF1 PRXL2A RBM15B RBPMS RSBN1L SLC15A2 SLC25A37

Column: 41467_2019_9028_MOESM8_ESM.xlsx-gene_sets-Unnamed_89
Caption: 19 M2, and 14 M3 patients relative to normal bone marrow cells (n = **5**)  Supplementary Data 5
Genes (38): CNTRL COPZ1 CST3 DDX6 DIPK1B ESF1 FBXO4 FGL2 FKBP5 GADD45B GNA11 GPATCH4 GPR65 GPX2 H2AZ2 H3-3B HBA1 HLA-DRB5 IFFO1 IFI16 KANSL1L KDM4B KPNB1 LIPG MAD2L2 MTAP MXD1 NADK NASP NKAIN2 POU2F2 RBM42 RGS1 SCHIP1 SLC25A12 SLC4A1 TENT5C TMEM9

Column: 41467_2019_9028_MOESM8_ESM.xlsx-gene_sets-Unnamed_90
Caption: 19 M2, and 14 M3 patients relative to normal bone marrow cells (n = **5**)  Supplementary Data 5
Genes (37): COL24A1 CPNE1 CST7 DFFA EXOC1 FBXO28 FGL2 FKBP7 FNDC3B GCLM GNAI2 GRB10 GUSB HABP4 HBA1 HBA2 HBB HPGD IGFALS IGFBP7 KDM5A LANCL1 LITAF MAP3K13 MTCH2 MYH10 NAGA NCAPH NOP16 PPA1 RBPMS2 RGS18 RUMY1 SCRN1 SLC35D3 STAT6 TMEM97

Column: 41467_2019_9028_MOESM8_ESM.xlsx-gene_sets-Unnamed_91
Caption: 19 M2, and 14 M3 patients relative to normal bone marrow cells (n = **5**)  Supplementary Data 5
Genes (38): CPA3 CREB3 CTBS DHTKD1 F11R FERMT1 FH FOSL2 FPGT GCSH GPATCH1 GRHPR H2AZ2 HBA2 HBP1 HBS1L HELZ HPGDS IGLL1 IL1R1 KDM5B LANCL2 LBH LRP12 MAPRE1 MTFP1 MYL10 NDN NF1 NSDHL PRPF31 RETSAT RGS2 SDAD1 SPI1 THBS1 TSLIG3B TSPYL5

Column: 41467_2019_9028_MOESM8_ESM.xlsx-gene_sets-Unnamed_92
Caption: 19 M2, and 14 M3 patients relative to normal bone marrow cells (n = **5**)  Supplementary Data 5
Genes (38): CPEB4 CSF2RB CTSC DLEC1 FADD FANCI FIS1 FKBP6 FPR2 FRY GFER GPR153 GSE1 H2AZ1 HCK HECA HGF HIGD2A HSH2D IL1RAP KAT7 LAPTM4B LEF1 LSS MCM10 MTHFD1 MYO1D NDUFA9 NFATC2IP NYNRIN R3HDM1 RESF1 RHOC RICTOR SELP SVIP TREM1 TUSC1

Column: 41467_2019_9028_MOESM8_ESM.xlsx-gene_sets-Unnamed_93
Caption: 19 M2, and 14 M3 patients relative to normal bone marrow cells (n = **5**)  Supplementary Data 5
Genes (37): CPT1A CSNK1E CTSG DMC1 FAM13B FEN1 FLT3 FUT4 FZD6 GFOD2 GSTM3 HAUS1 HCST HIC2 HIGD1C HLF ID2 IL5RA KAT8 KPNA4 LEPROTL1 LTB4R LUC7L2 MCM2 MTHFD2 NDN NDUFB8 NIPSNAP1 PBX1 QTMAN RAB7B RILPL1 RIT1 SH3BGRL2 TBXAS1 TUBA4A UBE2C

Column: 41467_2019_9028_MOESM8_ESM.xlsx-gene_sets-Unnamed_94
Caption: 19 M2, and 14 M3 patients relative to normal bone marrow cells (n = **5**)  Supplementary Data 5
Genes (38): CRABP1 CSNK2A1 CTSW DNTT FH FOS G2E3 GAB2 GATM GLP1R GTF2H2 H2AC6 HAUS4 HELLS HIPK3 HLA-A HMGCL IFI44L IMPDH2 KCND3 LAMP2 LPIN1 LTF LY6D MCM5 MTPN NELFE NFIA NTAN1 PCYOX1 RAG1 RNF19B RPL37A SLA TASOR TFEC TXNIP UHRF1

Column: 41467_2019_9028_MOESM8_ESM.xlsx-gene_sets-Unnamed_95
Caption: 19 M2, and 14 M3 patients relative to normal bone marrow cells (n = **5**)  Supplementary Data 5
Genes (38): CREBBP CSNK2B CYBB DTNA FAM216A FHL1 FOSB GALC GAPT GEMIN6 GORASP1 GYPC H2AC18 HBG2 HINT1 HLA-DOB HMGCR HNRNPH1 IFIT1 INVS KDM2A LARP4B LSM2 LY75 MBOAT1 MCM7 MUC20 NFIA NHSL2 NUP107 PDZRN4 RBM14 RNPC3 RSAD2 SLAIN1 TIMP3 TYMP ZC4H2

Column: 41467_2019_9028_MOESM8_ESM.xlsx-gene_sets-Unnamed_96
Caption: 19 M2, and 14 M3 patients relative to normal bone marrow cells (n = **5**)  Supplementary Data 5
Genes (37): CSF1R CTDSPL2 DCUN1D3 DTX4 FAM78A FLOT1 FOXO3 GATAD2B GDA GGH GPR15 H2AC19 HCFC1 HERC1 HLF HSPH1 IFI16 IFIT2 IPO5 KDM6B LITAF LUZP1 LY86 MCEMP1 NABP1 NME7 NOL6 OGFOD3 PHLDB2 RBMX RRN3 SDHAF1 SLC25A30 SLC75A1 TNFRSF13B VOPP1 ZNF354C

Column: 41467_2019_9028_MOESM8_ESM.xlsx-gene_sets-Unnamed_97
Caption: 19 M2, and 14 M3 patients relative to normal bone marrow cells (n = **5**)  Supplementary Data 5
Genes (36): CSPP1 CTNNBL1 DENND1B DXO FANCM FNIP2 FRY GBP3 GINS1 GLB1 GRIN2A H2AC25 HEATR6 HMGA1 HS6ST2 HTR4 IFI30 IFIT3 ITGA2B KIAA1549L LPXN LYRM4 MALT1 MIPEP MMP8 NSMCE4A NUCLEOLIN OLFM4 PDE4DIP PLOD2 S100A10 SDC1 SH2B2 SLC25A40 TNFSF12 ZNF704

Column: 41467_2019_9028_MOESM8_ESM.xlsx-gene_sets-Unnamed_98
Caption: 19 M2, and 14 M3 patients relative to normal bone marrow cells (n = **5**)  Supplementary Data 5
Genes (36): CILK1 CTPS1 CXCL2 DENND3 DYRK1A FARSB FTH1 FZD6 GCLM GINS2 GLUL GTPBP1 HFE HIVEP1 HLTF HMGB2 IFNGR1 IFT122 IGF2BP2 ITGA6 KPTN MAFF MAP2K3 MAPK6 MKI67 MMP9 NDC1 NUDT1 PADI4 PECAM1 PLXDC2 S100A8 SDC4 SH3PXD2B SLC39A6 TNFSF13

Column: 41467_2019_9028_MOESM8_ESM.xlsx-gene_sets-Unnamed_99
Caption: 19 M2, and 14 M3 patients relative to normal bone marrow cells (n = **5**)  Supplementary Data 5
Genes (36): CUL1 CYTH1 DENND4A EBP FASTKD1 FTL GALNT12 GCNT1 GMNN GNA13 GYG1 HGH1 HLF HNRNPAB HOXA9 IDS IGSF10 IL1R1 IL1RAP ITM2A KYNU MAP3K2 MBOAT7 MEX3B MOB1A MS4A2 NDUFAF4 NUDT11 PAQR9 PELI1 POLR2I S100B SENP1 SLC37A4 SLC40A1 TREML1

Column: 41467_2019_9028_MOESM8_ESM.xlsx-gene_sets-Unnamed_100
Caption: 19 M2, and 14 M3 patients relative to normal bone marrow cells (n = **5**)  Supplementary Data 5
Genes (35): CYB5B CYTH4 DIAPH1 EEF1A2 FBXL4 FXR1 GALNT14 GEMIN2 GNA14 GNAI1 HGH1 HHIPL2 HMGB2 HPRT1 ICE2 IFFO1 IL13RA1 IL2RG INTS1 KARS1 LAMC1 MAT2A MEST MRPL12 MUC20 NHERF1 NHP2 NUF2 OGA PFKFB4 PHYH PPM1K SAT1 SNX10 TRIM47

Column: 41467_2019_9028_MOESM8_ESM.xlsx-gene_sets-Unnamed_101
Caption: 19 M2, and 14 M3 patients relative to normal bone marrow cells (n = **5**)  Supplementary Data 5
Genes (35): CYTIP DAGLB DISC1 EFNB3 FBXO45 GALC GBP4 GEMIN6 GNAZ GTF2I HMBS HNF1B HOPX HSPA4 IFRD1 IL15 IL1RAP IQGAP1 ITPKC KEL LAPTM4B MAX METAP1 MRPL2 MXD1 MYL4 NOC3L ORC1 PGLYRP1 PI4KB PRKG1 SETD6 SMARCB1 SPRED1 VWF

Column: 41467_2019_9028_MOESM8_ESM.xlsx-gene_sets-Unnamed_102
Caption: 19 M2, and 14 M3 patients relative to normal bone marrow cells (n = **5**)  Supplementary Data 5
Genes (35): DAP DDIT3 DMXL2 EGR1 FBXO8 GAPDH GCNT2 GIMAP1 GNG2 GTPBP10 HMGXB4 HOXA6 HSPD1 IKBKB IL1R2 IL2RG ITFG2 ITSN2 KHSRP LEPR MBNL1 MICOS10-NBL1 MRPL27 MYCN MZB1 NOC4L ORC3 PIK3IP1 PILRB PRKG2 SGMS1 SKIL SMTNL2 SPTLC3 ZFP36

Column: 41467_2019_9028_MOESM8_ESM.xlsx-gene_sets-Unnamed_103
Caption: 19 M2, and 14 M3 patients relative to normal bone marrow cells (n = **5**)  Supplementary Data 5
Genes (35): DCTD DDX3Y DNAJB14 EHD4 FBXO9 GGCT GIMAP6 GLIPR1 GP9 GUSB HMOX2 HOXC11 HSF2 HSPE1 IL1R1 IL4R IL7R ITGB1 JRKL KIT LEPROT MBP MLXIP MRPL43 MYL10 NAAA OSBPL1A POLDIP3 PPOX PTGS1 SLAMF6 SLC2A3 SNAP47 ST7 ZNF14

Column: 41467_2019_9028_MOESM8_ESM.xlsx-gene_sets-Unnamed_104
Caption: 19 M2, and 14 M3 patients relative to normal bone marrow cells (n = **5**)  Supplementary Data 5
Genes (35): DCTN2 DDX46 DELE1 DNM1 EIF1AY FEZ2 GIN1 GINS2 GOLPH3 GPR137B HADH HNRNPD HPSE2 HSP90B1 IARS1 IL6R ILF3 INPP5K ITM2A LANCL1 LIMCH1 MGAT4A MMP2 MTFP1 NCAPH2 NEK6 NRP1 PAWR POLI PRAM1 QDPR SLC5A3 SMG1 SPNS2 ST8SIA6

Column: 41467_2019_9028_MOESM8_ESM.xlsx-gene_sets-Unnamed_105
Caption: 19 M2, and 14 M3 patients relative to normal bone marrow cells (n = **5**)  Supplementary Data 5
Genes (35): DDAH2 DENND1B DSC2 EMP1 FGFR1OP2 GLCE GLO1 GPKOW GPR34 HARS1 HPS1 HSPB6 ID2 IFRD2 IL6ST INTS7 IP6K1 JMJD6 KIF13B LANCL2 LITAF MN1 MOB1A MTHFD1 NEURL1B NFIL3 NT5E PBX1 PPP3CC PROM1 RAB34 SLC9A7 SPSB1 STAM SUMF2

Column: 41467_2019_9028_MOESM8_ESM.xlsx-gene_sets-Unnamed_106
Caption: 19 M2, and 14 M3 patients relative to normal bone marrow cells (n = **5**)  Supplementary Data 5
Genes (34): DDB1 DENND4A DSE EPB41L4B FRYL GLT8D1 GMNN GPR65 H1-0 HAUS6 HSPA1A HTR1B IDH3A IGLL1 IQGAP1 ISCA1 ITGB3 KAT7 KLF6 LAPTM4B LUC7L3 MPL MTO1 MYO1F NFKBIZ NUDCD1 PFKM PRKAG1 PYGL RHEB SNAPC3 STRADB STXBP5 SYPL1

Column: 41467_2019_9028_MOESM8_ESM.xlsx-gene_sets-Unnamed_107
Caption: 19 M2, and 14 M3 patients relative to normal bone marrow cells (n = **5**)  Supplementary Data 5
Genes (34): BLTP1 DDOST DHFR DUSP3 EPHA3 GNAI1 GNPDA1 GRINA H3-3A HBB HSPA1B ID2 IFNAR2 ING2 IRF2 ITFG2 KANSL1L KLHDC4 LARP1 MARK3 MRPL48 MYO1G NRP1 NUDT5 NXPE2 PLS3 POFUT4 PROM1 RAP1GAP RSBN1L SPIB SUPT6H SYTL4 TEC

Column: 41467_2019_9028_MOESM8_ESM.xlsx-gene_sets-Unnamed_108
Caption: 19 M2, and 14 M3 patients relative to normal bone marrow cells (n = **5**)  Supplementary Data 5
Genes (35): DDX24 DHX29 DYM ERCC8 FXR1 GNS GPATCH4 GSN H3-3B HENMT1 IDH3G IDS IGFBP3 IQGAP3 ITGAM ITSN2 KCNE3 KIF1B KNOP1 LMO2 MBNL1 MRPL57 MYBL2 NABP1 NT5E NUP35 OTUD1 POLQ PRPF4 RFESD SAT2 TBXAS1 TESPA1 TIFAB TMED4

Column: 41467_2019_9028_MOESM8_ESM.xlsx-gene_sets-Unnamed_109
Caption: 19 M2, and 14 M3 patients relative to normal bone marrow cells (n = **5**)  Supplementary Data 5
Genes (35): DDX39A DIAPH1 DYSF ERI2 GALK2 GOPC GPSM1 GUCD1 HADHA HIBADH IDS IFT122 IL20RA ITGA2B ITGB1 KIF3B KIT KLRG1 LAMTOR5 LRRD1 MED4 MYCN NAGA NCOA3 NUCB2 ODC1 PAN3 PRDX4 PTGS1 RHAG SDHAF2 TFPI TGFB1 TLR3 TMEM106B

Column: 41467_2019_9028_MOESM8_ESM.xlsx-gene_sets-Unnamed_110
Caption: 19 M2, and 14 M3 patients relative to normal bone marrow cells (n = **5**)  Supplementary Data 5
Genes (34): DDX39B DLG1 ECM1 EXO1 GATAD2B GPN3 GPSM2 H2AC4 HBA1 HEXB IGFALS IL22 IPO13 ITGB2 KATNB1 KLF1 KLF11 KMT2A LEPR LUZP1 METTL3 NANS NAP1L1 NKG7 OSM PARP6 PRIM1 PTRH2 RHCE SELP THNSL1 TM4SF1 TMEM108 TMEM163

Column: 41467_2019_9028_MOESM8_ESM.xlsx-gene_sets-Unnamed_111
Caption: 19 M2, and 14 M3 patients relative to normal bone marrow cells (n = **5**)  Supplementary Data 5
Genes (35): DEGS1 DNAJB4 EDEM3 EXTL1 GIN1 GSE1 GTF2E1 H2BC14 HBA2 HHAT IGFBP5 IL23A IRF8 KAT2B KBTBD11 KLF9 KLHDC3 KPNA2 LEPROT MAP2K1 MLLT3 NARS1 NASP NKTR PALD1 PARM1 PDE2A PSIP1 RAB11A RHD SERPINE2 TIMP3 TMEM109 TMEM168 TNFAIP3

Column: 41467_2019_9028_MOESM8_ESM.xlsx-gene_sets-Unnamed_112
Caption: 19 M2, and 14 M3 patients relative to normal bone marrow cells (n = **5**)  Supplementary Data 5
Genes (34): DENND1A DOCK10 EFEMP2 FAF1 GKAP1 GSTO1 H4C6 HBP1 HGF HINT1 IHH IMPA2 JUN KCNE3 KCNK5 KLHL24 KLHL9 KRI1 LUC7L3 MCM4 MOCOS NBL1 NCAPD3 NRAS PAWR PDE4B RAB2A RAD51 RNF144B SH3BGRL2 TMEM203 TMEM243 TNFRSF13C TNIK
